Paper: PMC11748638
Source: Rummagene, which extracts columns of genes from supplementary tables. Genes are given as human symbols even where the study used another organism, and not in the table's order.

Column: 42003_2024_Article_7383.nxml-Table_1-CircRNA
Genes (43): FXR1 EWSR1 YWHAH MSH2 TOP1 HNRNPK LARP1 CPSF6 SNAI2 VIM YBX1 IGF2BP2 EIF4A3 C1QBP SRSF2 SND1 KAT5 SRSF1 VCP MAP2K1 CAPRIN1 WTAP PCBP2 HDAC1 CNBP BAIAP2L1 RBFOX2 HNRNPC ILF3 KHDRBS1 KAT7 FUS IGF2BP3 PTBP1 ALKBH5 USP10 HNRNPD FMR1 DHX15 STAT2 IGF2BP1 PKM RRAGB

Column: 42003_2024_Article_7383.nxml-Table_2-RBP
Genes (7): GRB7 HNRNPD FXR1 MSH2 IGF2BP2 EIF4A3 YBX1

Column: 42003_2024_7383_MOESM1_ESM.pdf-0-RBP
Genes (10): AKT1 GRB7 EIF4A3 IGF2BP2 MAVS FXR1 HNRNPD WTAP MSH2 YBX1
